Paper: PMC13654877
Source: Rummagene, which extracts columns of genes from supplementary tables. Genes are given as human symbols even where the study used another organism, and not in the table's order.

Column: 10495_2026_2440_MOESM1_ESM.docx-5-Unnamed_0; 10495_2026_2440_MOESM1_ESM.docx-5-Unnamed_1
Genes (7): CHMP4C VDAC1 CYBB IL1B BCL2 SLC25A5 TNF
